Paper: PMC11132323
Gene lists read by software from the paper's tables and supplementary files (Rummagene). Names were converted to human gene symbols, whatever the organism studied; row order is not kept.

Column: medi-101-e29546-s001.xlsx-Sheet1-FerrDb
Genes (240): HERPUD1, ELAVL1, DRD4, SOCS1, MAPK3, TP63, DUOX2, LPIN1, GCH1, YWHAE, LPCAT3, ATM, PRKAA2, EIF2S1, GLS2, FLT3, SLC7A5, BRD4, TXNIP, ABCC1, SLC2A6, STEAP3, AGPAT3, ANGPTL7, SLC2A1, HSPB1, HMGB1, HAVCR1, ALOXE3, SETD1B, VDAC2, SLC7A11, SLC1A5, CS, FANCD2, PLIN4, RRM2, EMC2, ARRDC3, EPAS1, XBP1, SIRT1, AIFM2, PRDX6, NOS2, BECN1, HAMP, SLC3A2, MT3, PLIN2, PRKAA1, TRIB3, CDO1, MAPK9, ISCU, CARS1, NRAS, CAV1, ASNS, GABARAPL1, G6PD, ATP6V1G2, CBS, NNMT, PSAT1, CEBPG, BNIP3, SLC2A12, ZEB1, ALOX15B, EIF2AK4, PHKG2, ANO6, DPP4, SCP2, TFR2, CISD1, CA9, GABARAPL2, KLHL24, SLC2A8, BMAL1, JDP2, HILPDA, MTDH, LONP1, NOX4, CISD2, NFS1, HBA1, ALOX12B, GPX4, SCD, FBXW7, GPX2, NQO1, IDH1, JUN, PROM2, ALB, MAPK14, TFAP2C, SP1, SLC2A3, DDIT4, MTOR, HNF4A, SLC2A14, TP53, KRAS, NCOA4, ATP5MC3, TXNRD1, SELENOS, WIPI1, CDKN1A, HMOX1, MAP1LC3A, MAP3K5, FADS2, VLDLR, MT1G, ATG16L1, PIK3CA, KEAP1, HSD17B11, ULK2, TF, NOX5, PGD, EGFR, CDKN2A, SLC1A4, MYB, SLC38A1, FTL, ACSF2, MAPK8, RPL8, HRAS, NF2, NOX3, PTGS2, HSF1, GOT1, HELLS, DUOX1, DDIT3, DNAJB6, ATG5, VEGFA, DUSP1, OTUB1, AKR1C3, SQSTM1, ATG13, MUC1, PEBP1, MAFG, TGFBR1, PML, TNFAIP3, ZFP36, SNX4, SRXN1, FTH1, MAPK1, TLR4, LURAP1L, ALOX5, NOX1, HSPA5, CHMP5, CAPG, RIPK1, TUBE1, IREB2, FTMT, CHAC1, ENPP2, ATG3, CYBB, NGB, AKR1C1, CHMP6, ACSL3, ATF3, ACO1, NCF2, FH, ATG7, ACVR1B, HIC1, BAP1, AURKA, PCK2, STMN1, HIF1A, CD44, RGS4, IL33, OXSR1, ATG4D, NFE2L2, IL6, SESN2, ALOX12, SAT1, STAT3, RELA, PANX1, MIOX, EGLN2, SRC, PRDX1, GABPB1, CXCL2, ATF4, UBC, SLC40A1, DRD5, IFNG, TMBIM4, BID, TSC22D3, ZNF419, GPT2, GDF15, RB1, GCLC, TFRC, ACSL4, YY1AP1, AKR1C2, WIPI2, ZFP69B, ALOX15, BACH1, LAMP2, ULK1

Column: medi-101-e29546-s002.xlsx-lncTarD-Target
Genes (731): PIK3R1, HELLS, CDK2, ITGA6, ZIC2, MMP2, CDH1, F10, SNCAIP, CASP9, PIK3R3, TINCR, CALN1, OS9, CXCR4, FOXO1, EPHA2, ABL2, HDAC7, COL1A1, FZD7, NPM1, ST7L, CBX7, FHL1, CXCL5, PFKFB2, FBXW8, IL6, ZEB2, NAP1L1, MMP9, MAP3K7, GCLC, MARCKSL1, STK11, FASN, RB1, PAK5, DNMT3B, KDM5B, FOXK1, HOXA1, TWIST1, ITGB2, FZD4, KLF4, SLC26A2, OGFR, MAPK6, EZH2, WNT5B, MTDH, PPP1R10, AMOT, MMP19, DUSP6, SLC2A1, LIMK2, FOXQ1, TNFSF10, REST, PDGFRA, DDX5, FOXO6, DLGAP1, HES1, LTBP3, HMGA2, CST3, CCN4, MMP16, YES1, MCL1, SOX7, BECN1, NONO, RNF144B, SLC7A11, BRCA1, LAMB3, MTOR, NXF3, NLRP3, HDAC4, E2F7, HES2, TPT1, HNRNPD, ROCK1, HMGA1, PTBP2, FAIM2, CASP1, LIFR, CCT4, KLF14, KLF12, CREBBP, TIMMDC1, E2F5, IQGAP1, IKBKB, SMYD3, NOB1, FOXC2, NRAS, BCL2, KEAP1, ACVR2B, WT1, DYRK1A, ZEB1, TYMS, HOXD10, TIA1, PTGS2, PTPN6, FASLG, SETD2, OLR1, LGR5, GRN, MRTFA, FGF1, HOPX, ZNF703, IGF1R, FBXW7, VASH2, PRKD3, NFE2L2, PXN, GPC3, MAP3K11, KRT7, ARHGAP18, ARID1A, LEF1, SPP1, CARD11, AIFM2, EPAS1, SPAG9, DUSP5, ANXA2, NOTCH3, ELK1, PRUNE2, RUNX2, HOXA5, SKP2, TGFA, TRAF3IP2, BCL2L1, PLXNC1, CDH2, PPP1R13L, PTBP1, ATF1, ILF2, WNT6, ISM1, MMP13, INCENP, RASSF1, ATG14, BMI1, STAT1, JAG2, RHOA, CDC25C, ERBB4, EGFR, MAPK8, CCAR2, MARCKS, MYBL2, TCF21, ITGAX, LOXL2, DPP4, IL1RAP, HMMR, IKBKG, BDNF, TFAM, PURA, ABCC1, SMN1, POU5F1, LIN28B, CCNB1, RASAL1, TIMP3, HOXA9, IL7R, ZBTB7A, HNRNPK, MACC1, CARD8, RCC2, HOXA10, VEGFA, ZFX, SIRT3, FOXA1, MAP1LC3B, CDH4, JAK2, PRKCE, SNIP1, MUC1, MT1F, PRMT5, KDM6A, CCND1, SCAI, YY1, MACROH2A1, MAP1LC3A, TCL1A, VIM, AKT2, IFIT2, SOX9, STC1, BACE1, KLF13, TLR4, KLF10, PBX1, TESC, TEAD1, RAC2, BAG1, HIF1A, ACSL1, BAK1, CDKN1B, MGMT, ST8SIA4, TJP1, ABCA1, GSTP1, PDE10A, OIP5, CDT1, CREB1, AKAP9, PTK2B, IRS1, IDO1, CBL, DIABLO, BNIP3, MDM2, IRF4, MYCN, CCL5, E2F3, AGPAT2, LRP6, ATG4D, NFIA, HES6, DIRAS3, LDHA, RAP1B, MCAM, SPINT1, SPHK1, BAD, NDRG1, PGK1, TPM1, MAP2K1, CADM1, EZR, JUN, ARHGAP11A, BDH2, AGER, SPHK2, IGFBP4, FOXF1, PIK3R2, TRIP13, BABAM2, FAT4, CASP3, CDK9, PRKAG1, MUC2, HOXA11, WNT3A, ROBO1, TSHR, TP53, MCM2, RIGI, CPEB2, ID2, PCNA, LIN28A, FUT4, CDH5, STAU1, CTHRC1, ATG7, TNF, ICAM1, CD274, G6PD, MRPL28, PHLPP1, RRM1, RSF1, NQO1, HDAC3, FSCN1, CASP8, DDX23, ULK1, GLS2, CHUK, CCND2, MMP7, BIRC7, GIT2, EBF3, ATM, HNRNPUL2, SIRT1, BCL2L11, PNPLA2, DKK1, JARID2, ILF3, LATS2, RHOB, EIF4A3, ELAVL1, RHOC, BPTF, ADAM10, CDK5R1, EPHA1, EMP1, CDK8, SNAI1, PKM, CDKN1A, FOXM1, FGF2, CDC34, CCNA2, GAS1, TDG, KRT19, E2F1, FEZF1, HOXB13, FGFR1, DUSP7, C20orf204, MDC1, PARP1, TOP2A, NOTCH1, SPRY4, S100A7, SNCG, RUNX1, IL24, SF1, CCNE1, HILPDA, TMPRSS11E, KIT, YAP1, DHX9, MPPED2, HOXA7, CKS1B, CDKN2C, RET, MTA2, RUNX3, KLF6, VEGFC, RAB5A, JAG1, CELF1, HSPA5, NFKBIB, GFRA1, EIF4G1, PRKAA2, ABCG2, EIF4E, MYO6, EGR2, CDC42, ADAMTS5, CDKN2B, CCL2, AR, ABCC3, IRF7, PLEKHM1, ABCB1, GLI2, CBS, HNF4G, PDK1, TIMP2, ACTA2, YBX1, EPCAM, ROCK2, ING3, ZHX1, AKT1, NUAK1, COL6A1, XIAP, LRRK2, AURKB, FABP5, CDK1, FOXO3, TERT, GAS6, STMN1, DEDD, PEBP1, LATS1, RAD51, SNAI2, ERBB2, CDC6, PIWIL4, CLOCK, DDIT3, AKT3, GATA3, IRX5, HAS2, SMARCA4, NRP1, CYTH3, RAD18, IMP3, CCNJ, GREM1, PDE4D, C1QBP, ERBB3, IL1B, ATG12, CTBP1, BAX, AKAP12, CDC20, GSR, PPARA, JAM2, CCNA1, DNMT1, MIA2, EGFL7, MYC, IGF2BP2, MTA1, S100A1, SUV39H1, PHGDH, CDK6, PHB1, CDK4, RGS3, ARF6, GDF15, SPRY2, CPEB1, FOXC1, NOTCH2, GAPDH, LARP1, ESRP2, RAB11B, SRSF1, MMP3, RAC1, AXIN2, NMU, DHX36, ATG5, DAPK1, SHC1, MYB, FAS, BRD4, WNT3, EGR1, SGK1, SLC7A5, LAYN, ADAM17, SRSF6, KMT5A, TRAF6, WNT2B, NFKB1, RAB22A, NFKBIA, HDAC1, SRGAP1, GIT1, TGFBI, SIAH1, IGF2BP3, USF1, EEF2K, ESM1, CDK14, GRK2, SEMA5A, HLA-G, MMP1, NPR3, HAND2, WDR5, MT-CO2, PIAS3, EED, CAMTA1, GCLM, SHH, WNT4, CASP2, LITAF, FLT1, ABL1, JUNB, KLF16, MYD88, AXL, SOCS1, SDAD1, PLK3, CPS1, SMAD2, DSG1, HOXA3, ANGPT2, HMOX1, FERMT2, TGFBR2, FOXP1, AFAP1, SMAD4, POU4F1, SMO, STAT3, HLA-DRB1, BOK, FN1, NFE2L1, BMP4, WWOX, DICER1, RND3, MAPK14, NAMPT, RAB1A, HNRNPA1, IL10, NTM, PAX6, ZNF217, TNFRSF10B, PIM1, DLX6, KPNA3, MAPK3, PSPC1, GRB2, CYCS, WNT1, FADD, CDCP1, DRD1, GLP1R, PTK2, GPI, TNFAIP3, PCDH10, CD44, PTBP3, ITGB1, PRKAA1, GPC6, ELF2, FOXP4, GSK3B, GLUD1, ANGPTL4, TUG1, CDKN2A, FOXE1, CRKL, NOD2, FGFR3, FOXA2, MET, CTNNB1, ATG3, DNMT3A, TGFB2, PABPC1, HSPB1, KDM2A, MEF2D, ARL2, SREBF1, HMGB1, RGMB, KDM6B, NKD1, DCTN6, TGFB1, PUM2, WIF1, VDR, AURKA, GALNT7, TGFBR1, POU2F1, PCDHB5, PROM1, SMAD7, RBM38, SMAD3, CEACAM5, EGLN2, PDCD4, RING1, HK2, MAPK1, CDKN1C, MAP1LC3B2, SOX4, PMAIP1, KLF2, SOX2, MUC5AC, SOX8, BRCA2, TCF7L2, RTKN, CDK7, TERF2, LAMTOR5, NANOG, CCNE2, ITGA4, HOXA13, GCSAM, MIF, ADGRL2, BRI3, LASP1, HOXB7, NKD2, UHRF1, SIM2, USP22, E2F8, RPS6KB1, NCALD, SIN3A, GPER1, VOPP1, ASTN1, CAPNS1, PGR, MMP10, KDM1A, PA2G4, FMNL2, USP9X, RELA, CTBP2, PPARG, S100A4, ITGB4, ABCB4, RHEB, ADAMTS1, PTEN, CRP, NR4A3, SQSTM1, GAB2, RAB11A, LAMC2, CUL4A, LRP2BP, POU3F3, ADH4, TCF4, PHOX2A, SUZ12, MMP14, PRKAB1, HSF2, PCDHA1, EPHA4, GADD45A, SLC6A4, KRAS, TCF7, SP1, MKI67, BCL2L2, RASSF6, IGF2, ITPKB, IGF2BP1

Column: medi-101-e29546-s002.xlsx-lncTarD-TargetEnsembleID
Genes (728): ATG4D, ZNF703, CST3, SLC6A4, SQSTM1, DHX9, ERBB4, SP1, S100A4, FGFR1, FAT4, KPNA3, SLC7A11, SOX7, MYCN, TGFB2, SREBF1, MYO6, EPAS1, SOX9, BAG1, CDC25C, GAPDH, CBL, KLF6, COL1A1, WDR5, ATG7, FN1, RPS6KB1, PTBP1, LARP1, SOX8, USP9X, TNFRSF10B, SCAI, MAP1LC3B2, MYB, RASAL1, BMI1, PAK5, REST, SPP1, ULK1, GSTP1, HES2, MGMT, WNT4, SUZ12, MIA2, RCC2, HNRNPUL2, MEF2D, ABCC1, BAX, GDF15, FGF2, LIN28B, FOXC1, PURA, VDR, RING1, LEF1, DIRAS3, TCF7L2, KIT, BRCA1, ZNF217, MRTFA, GFRA1, PLK3, FOXK1, MAP3K7, HLA-DRB1, ITGA4, NOTCH1, CARD8, HNF4G, PA2G4, TP53, STMN1, CELF1, ROBO1, GLS2, IGF2BP1, TUG1, CDCP1, KLF10, RHOA, WNT5B, BIRC7, PIAS3, RAD51, MTA1, FSCN1, STAT3, PHGDH, WIF1, EGFR, GIT1, HK2, GRN, TRAF3IP2, MYC, DPP4, PRKD3, IL10, ABCG2, NPR3, SLC2A1, GPI, LAYN, ZFX, KMT5A, S100A1, CCNE2, IKBKB, STC1, NRAS, NAMPT, BRI3, GRK2, HILPDA, PRKAG1, CXCR4, PBX1, GAB2, NFE2L2, ABCB1, AKT3, SMAD2, BRD4, PDK1, IRF4, DICER1, EZH2, RRM1, NFKBIA, NLRP3, RUNX3, CPS1, TGFBR1, FBXW8, HOXA11, CDK8, BCL2L2, BCL2L11, HDAC4, SRSF1, MAPK8, GRB2, YAP1, MMP14, ESM1, FOXQ1, IDO1, PGK1, CREB1, ST8SIA4, DSG1, PTK2, CYTH3, CDC6, C20orf204, SNAI1, KDM6B, ROCK2, COL6A1, HSPB1, YES1, DHX36, LAMC2, LOC128125816, FAS, ATG3, DEDD, PMAIP1, IKBKG, CD44, LAMTOR5, KLF2, SNIP1, E2F3, BDH2, CDKN1C, CCL2, MAPK1, CPEB1, CYCS, ING3, NR4A3, OGFR, EIF4A3, RASSF6, ZIC2, ILF2, HOXB13, IL1B, SOX2, RSF1, PRKAB1, ANGPTL4, ABCC3, DUSP6, RAC1, PKM, CDKN1B, MMP2, NTM, CCNJ, GAS6, TCF7, FMNL2, MACC1, CDH5, EPHA2, LATS1, SIAH1, MAPK6, PDGFRA, CCN4, TGFBR2, NFKB1, IGF2BP2, FABP5, ZHX1, PHOX2A, WNT3, CDH1, TOP2A, MUC5AC, JUN, POU5F1, MIF, BECN1, ARHGAP18, NAP1L1, CAMTA1, PCNA, KDM2A, ACSL1, SPHK1, IGF2BP3, ZEB2, EIF4G1, PIM1, ATM, DCTN6, IFIT2, SOX4, ABCB4, BCL2L1, TCF4, TGFA, HAS2, STAU1, MRPL28, CRP, PCDHA1, RGS3, HOXA5, VIM, PPP1R10, HES6, AURKB, HOXD10, HSPA5, BAD, VEGFA, NQO1, ICAM1, MAPK14, AXIN2, KRT19, ISM1, IRS1, DNMT3B, DUSP7, SPHK2, CDKN2C, PSPC1, AKT1, CTBP2, SNAI2, E2F8, MMP7, USF1, MCM2, EPHA4, SOCS1, CDC42, DNMT3A, CASP9, ADAMTS5, WT1, BAK1, RAC2, MET, GSK3B, GAS1, CBS, TIMP3, SMARCA4, NKD1, YY1, RAB5A, PPARG, HOPX, NOB1, JAK2, EEF2K, SF1, HOXB7, CDKN2A, POU4F1, CASP1, MAP1LC3A, FEZF1, ITPKB, HMGA1, CDH4, CDK1, NOD2, HMOX1, MTA2, PXN, CPEB2, GCSAM, CREBBP, GLI2, C1QBP, MAP1LC3B, SLC26A2, WNT1, NUAK1, PTGS2, IGF1R, HMGB1, SIRT3, FOXA1, CALN1, CCT4, HMGA2, HOXA9, SPRY2, KLF13, CLOCK, JARID2, PFKFB2, PHB1, ELK1, MCAM, EGR2, ASTN1, JAG1, IRX5, CHUK, CCNA1, HAND2, RHOB, HOXA3, IMP3, BDNF, SIN3A, ADAM10, TCL1A, NPM1, IGF2, ESRP2, INCENP, POU3F3, RND3, NFE2L1, RASSF1, ITGB4, NDRG1, SLC7A5, CCNB1, PPARA, RELA, MMP3, LDHA, ACVR2B, HNRNPD, ITGB1, NFKBIB, ATG14, ILF3, TNFSF10, EMP1, FOXF1, RNF144B, SPAG9, TRIP13, NFIA, PRKCE, PRKAA1, TEAD1, TWIST1, MAPK3, OS9, E2F7, TNF, MCL1, UHRF1, HSF2, ADGRL2, CDK5R1, SMO, GIT2, LIN28A, SKP2, HDAC7, SMAD4, RAD18, ARHGAP11A, SMAD7, TERT, HOXA13, MUC1, AFAP1, CCND1, POU2F1, FOXP4, TJP1, FOXC2, DDX5, ERBB2, PEBP1, TSHR, CARD11, GATA3, HNRNPK, MDM2, LRRK2, WNT3A, BABAM2, FZD4, AKT2, FADD, MARCKSL1, PRUNE2, DDIT3, IL7R, CASP3, FASN, CKS1B, AKAP9, RHEB, HLA-G, LIFR, HIF1A, AKAP12, RAP1B, TLR4, SDAD1, CASP2, DLX6, MAP3K11, KDM6A, LGR5, TERF2, RBM38, MMP13, CDK7, MMP10, ATG12, CDK14, LASP1, MTOR, USP22, IL24, DDX23, SIM2, LRP2BP, IRF7, ATG5, DYRK1A, PDCD4, MMP19, IL1RAP, TPT1, MMP16, HELLS, ITGAX, PIK3R1, SNCG, IGFBP4, FOXO1, ID2, PTBP2, CD274, FBXW7, CCND2, RB1, CCAR2, ARL2, RUNX2, GCLM, SPRY4, BCL2, ARID1A, CASP8, PNPLA2, RET, GLP1R, NMU, LIMK2, FLT1, MMP9, DKK1, XIAP, SETD2, CADM1, CTHRC1, TDG, HDAC1, GADD45A, MYD88, SRSF6, MPPED2, ELAVL1, SUV39H1, EGR1, BMP4, SNCAIP, GCLC, MARCKS, CDT1, RAB22A, PLXNC1, VOPP1, MACROH2A1, PABPC1, SIRT1, EED, RAB11A, FASLG, CRKL, EZR, KLF16, CDK9, CXCL5, ABL2, MMP1, NRP1, PLEKHM1, HDAC3, G6PD, RAB1A, AR, VEGFC, KLF12, STK11, IL6, PRMT5, E2F5, PCDH10, CUL4A, BPTF, C1orf74, KRAS, PIK3R3, EPHA1, FGF1, RUNX1, TMPRSS11E, AXL, HMMR, STAT1, KDM1A, SEMA5A, FOXA2, NONO, MAP2K1, FGFR3, TIMP2, FOXM1, TRAF6, ANGPT2, PDE10A, LOXL2, GREM1, SMN1, PCDHB5, TINCR, CDKN2B, PARP1, CDK4, HOXA1, LAMB3, NKD2, ATF1, CDC20, TGFBI, TESC, F10, DRD1, HOXA7, SGK1, SMYD3, FUT4, CAPNS1, PPP1R13L, SHH, GPC6, PTK2B, SMAD3, RIGI, MYBL2, FAIM2, TCF21, PAX6, SPINT1, KRT7, BOK, JUNB, ST7L, TPM1, ACTA2, MT1F, ADAM17, KDM5B, BNIP3, GALNT7, MTDH, AMOT, CCNA2, CCNE1, PRKAA2, PROM1, AGPAT2, ITGA6, LTBP3, PDE4D, EIF4E, BACE1, ITGB2, NANOG, CDKN1A, CCL5, MDC1, TNFAIP3, S100A7, TAFAZZIN, PIK3R2, ADAMTS1, LITAF, AGER, NCALD, CDH2, GLUD1, CDK6, IQGAP1, ZBTB7A, OLR1, CEACAM5, PHLPP1, WNT2B, ELF2, GPC3, RAB11B, ERBB3, ABCA1, KLF4, EGFL7, CTBP1, FOXO3, CDC34, CTNNB1, PTPN6, NOTCH2, RGMB, MKI67, FHL1, NXF3, TFAM, JAM2, VASH2, OIP5, LRP6, AURKA, ADH4, SRGAP1, FERMT2, RHOC, TIMMDC1, DNMT1, EPCAM, CDK2, PIWIL4, BRCA2, EBF3, NOTCH3, DUSP5, TIA1, HES1, TYMS, KLF14, DLGAP1, GSR, E2F1, FOXE1, CBX7, GPER1, ANXA2, HOXA10, HNRNPA1, SHC1, WWOX, YBX1, ROCK1, JAG2, ARF6, LATS2, EGLN2, DAPK1, ZEB1, AIFM2, FOXP1, PGR, RTKN, PUM2, TGFB1, PTBP3, WNT6, PTEN, FZD7

Column: medi-101-e29546-s003.xlsx-Supplementary_Table_S3-Gene
Genes (239): IREB2, WIPI1, SLC2A1, HSD17B11, KRAS, ACO1, SLC2A12, DRD5, HMOX1, TRIB3, BECN1, JUN, DPP4, NOX1, ASNS, ALOXE3, MAPK9, FH, SP1, HMGB1, NOX5, NOX4, FTMT, NOS2, HSF1, AKR1C3, GLS2, NNMT, ALOX12, HIF1A, UBC, TFRC, EIF2AK4, HNF4A, ZFP36, ATG4D, KLHL24, ANGPTL7, CARS1, BMAL1, PSAT1, AKR1C2, NFS1, MYB, ATG3, ALB, NFE2L2, TF, PML, VLDLR, ZEB1, IFNG, MAP3K5, AIFM2, MTDH, GCLC, RGS4, VDAC2, SLC2A8, ALOX15B, SETD1B, GABARAPL1, LPCAT3, SNX4, CISD1, STMN1, SCD, NCF2, SLC40A1, PLIN2, TMBIM4, SLC2A14, MAPK1, SRC, SLC1A4, AURKA, ACSL3, MTOR, ATG5, HSPA5, GABPB1, FLT3, BNIP3, TXNRD1, SAT1, LAMP2, SLC3A2, CHMP6, HERPUD1, NQO1, KEAP1, DUOX2, SLC7A5, CBS, ATM, TXNIP, SLC38A1, ATG7, TFAP2C, PGD, EGLN2, G6PD, SLC7A11, CYBB, STEAP3, PROM2, DNAJB6, CAV1, GOT1, FTH1, MAP1LC3A, YY1AP1, NOX3, LPIN1, HIC1, CS, ATG13, EGFR, ELAVL1, AKR1C1, MT1G, TNFAIP3, ACSF2, JDP2, CHAC1, CXCL2, LURAP1L, SLC2A3, HELLS, ATF3, MAPK14, IL33, RB1, BRD4, PRKAA1, SQSTM1, SLC1A5, ULK1, ALOX15, CDKN1A, TP53, BACH1, FANCD2, PHKG2, NF2, SOCS1, CD44, NRAS, CDO1, TGFBR1, ACSL4, STAT3, SLC2A6, HILPDA, TP63, SELENOS, ABCC1, ARRDC3, YWHAE, IL6, EPAS1, SIRT1, ALOX5, CEBPG, HSPB1, ACVR1B, GCH1, NCOA4, MIOX, CAPG, SRXN1, ULK2, WIPI2, PLIN4, RELA, RPL8, ATP6V1G2, SCP2, GPX2, TSC22D3, ATP5MC3, SESN2, ANO6, GPX4, HAMP, HRAS, GDF15, RIPK1, MAFG, PCK2, PRDX1, FADS2, OTUB1, HBA1, CISD2, PIK3CA, TFR2, IDH1, GABARAPL2, EIF2S1, MAPK3, DDIT4, CA9, VEGFA, ENPP2, DDIT3, FBXW7, MAPK8, FTL, PRDX6, BID, BAP1, LONP1, ATF4, NGB, TUBE1, OXSR1, ATG16L1, ISCU, ZFP69B, EMC2, ALOX12B, TLR4, DUSP1, GPT2, CDKN2A, PEBP1, MUC1, MT3, PRKAA2, XBP1, PANX1, RRM2, AGPAT3, ZNF419, CHMP5, DUOX1, DRD4, PTGS2

Column: medi-101-e29546-s004.xlsx-Sheet1-Symbol
Genes (79): PDCD1LG2, KIR2DS3, TNFSF4, HLA-DOA, CD80, HLA-DQB1, HLA-DRB1, BTLA, TNFRSF9, SIRPA, HLA-DMB, TNFRSF18, LGALS9, KIR2DL4, CD209, KIR2DL3, CD47, TNFSF14, HLA-DRB4, KIR2DS1, CD40LG, HLA-F, KIR2DS4, TNFSF9, TDO2, CD274, BTNL9, VSIR, TNFRSF14, CEACAM1, LAG3, HLA-DPA1, KIR2DL5A, KIR3DL1, KIR3DL2, HLA-DPB1, KIR3DL3, CD27, ADORA2A, ICOS, VTCN1, TNFSF18, CD70, HLA-DRB3, CD86, HAVCR2, HLA-E, CD96, KIR2DL1, HLA-DRA, HLA-DOB, TNFRSF4, BTNL3, KIR2DS2, HLA-B, CD40, BTN3A1, PDCD1, KIR2DL5B, CTLA4, CD226, KIR2DL2, HLA-A, ICOSLG, HLA-C, HLA-DRB5, KIR3DS1, BTN2A1, HLA-DMA, CD28, HLA-DQA1, HLA-G, PVR, KIR2DS5, IDO1, CD276, BTN2A2, CD160, TIGIT

Column: medi-101-e29546-s005.xlsx-Table_S5-DE-Ferrs
Genes (39): SCP2, TFRC, STEAP3, AKR1C3, GCH1, STMN1, DUSP1, TXNRD1, AIFM2, AURKA, HAMP, RRM2, MAFG, SQSTM1, CDKN2A, HSPA5, IL33, PSAT1, PCK2, ALB, ACSL4, HSF1, ZFP36, HRAS, CAPG, G6PD, CXCL2, NNMT, CS, HSPB1, NQO1, HMOX1, DDIT3, RPL8, ATF3, MT1G, GLS2, PLIN2, MAPK3

Column: medi-101-e29546-s008.xlsx-Sheet1-lncRNA
Genes (32): VTCN1, BTN3A1, CD274, HLA-DRA, TNFSF18, HAVCR2, KIR2DL4, CTLA4, BTN2A2, BTNL9, TNFSF4, HLA-DOA, SIRPA, HLA-DQA1, CD276, CD47, HLA-DMB, CD209, LGALS9, TNFRSF18, HLA-DOB, BTN2A1, TNFRSF14, CD70, TNFRSF4, TNFSF14, CD86, ICOS, HLA-DMA, CD80, TNFRSF9, TNFSF9

Column: medi-101-e29546-s009.xlsx-Sheet1-m6A
Genes (23): HNRNPA2B1, RBM15, YTHDC1, METTL14, ZC3H13, CBLL1, LRPPRC, VIRMA, FTO, HNRNPC, WTAP, RBM15B, METTL3, FMR1, ALKBH5, YTHDF2, IGF2BP3, YTHDF3, IGF2BP2, ELAVL1, YTHDF1, IGF2BP1, YTHDC2
